Paper: PMC9585581 (part 2 of 2)
Gene lists read by software from the paper's tables and supplementary files (Rummagene). Names were converted to human gene symbols, whatever the organism studied; row order is not kept.

Column: cn2c00544_si_003.xlsx-Probe_7-Gene_Symbol
Caption: cn2c00544_si_003.xlsx
Genes (874): SGTB FUS TOX2 TMSB4X GNAI2 ARK2N DPP6 DENR PAM AUH CNTNAP2 FAM114A2 PSMC2 C1orf198 STMN3 SLC8A2 CALR3 SLC25A11 DDOST STX1A MTRES1 NHERF1 UBQLN2 MARCKS ATP1A1 RAB2A TUBA1A GGT7 PALM2AKAP2 DNAJC5 SLC25A3 GRB2 DUSP3 LSM8 TIMM13 TIMM8A RAB10 DNAJB11 PDCD6IP PSMA1 NCAM1 ATP1A3 HEPACAM RPS8 STX1B SELENOF PTPRS HAPLN1 MANF DNAJA2 UBR4 ACTR2 SFPQ PCSK1N PLXNA4 SYAP1 EIF4H RAB8A NAPA PPP1R12C PPP2R1A ADGRL2 GRPEL1 SHANK3 NOVA2 ERC1 ARPC5L HNRNPDL CCDC83 VSNL1 ABLIM2 PCP4 PRKCG DLG2 CNDP2 RPS18 ADAM10 PRDX5 GFAP NUCLEOLIN ARF3 YWHAE PKP4 PPIF ACTN1 ALYREF MDH1 KRT9 LRRC59 MYH10 GNB5 CLTC NTM TMOD2 FLOT1 PAK3 MRPL12 TOM1L2 PPP3CA MAPK3 ATP6V1G2 CS TNC SNRPD1 IDH3A SYP HSPA5 EPS15L1 PTPN11 KIAA1217 PSMD4 DLAT LRRFIP2 DDX3X SLC17A7 KPNB1 L1CAM RAB7A TXNL1 ALDOA SH3BGRL PAFAH1B2 AFDN FXR2 PTPRD FXYD1 PDIA4 CCT6A CYRIB COX5A SH3BGRL3 NEGR1 SPTAN1 PPP1R12B ATP2B1 RAN PSMA2 SORT1 ABI2 CCT3 BRSK2 RPS10 EIF3J LRRC7 UFM1 DPP3 AMPH ACOT7 NDUFA11 NECAB2 GPC1 DTNB SLC25A12 P4HB NAPB SET DGKI AAK1 NFU1 FKBP2 PRKCSH OMG CKAP5 H1-0 CACNA2D2 RABGAP1 TFRC PFDN6 BTBD17 TNR RRAS2 GNB1 SHANK1 GMFB USP5 PPP1R12A HDGFL3 PICALM BRSK1 RPS12 NEFM CBLN1 USP14 MAPRE3 ICAM5 PPP1R21 NRAS H1-3 TSC22D4 SGIP1 PRXL2A PURA SLC1A2 CNTN1 PGAM1 AP2A1 SYNJ2BP ARHGEF17 ACHE GLUD1 NUCKS1 SH3GL1 BIN1 MYO18A NDUFV1 FXN ATP2B2 RPL22 CETN2 PPP3CB TBCA PTN OTUB1 EHD1 CYFIP2 SPTBN2 NSFL1C CANX RAC3 RRBP1 HSPA8 PURB CALR DIP2B NCAM2 TRIM28 DAB2IP COX5B DTD1 SLC8A1 NIPSNAP2 CADM2 TPD52L2 DHODH TMED9 PHB1 NPTX1 SNTB2 MTPN RPS25 UBA52 AP2M1 ADGRG1 TUBB4B DYNC1I1 NCEH1 PIP4K2B POR SEPTIN8 CNP KIF5A DPP10 TFG PTMS NIPSNAP1 INF2 LMNA FABP7 CADM1 GABRA1 DBNL RBMX PEX14 ITSN1 CNTNAP1 OXCT1 SNX1 LINGO1 MAL2 OXR1 CADPS RAB5C MAPT ATP2A2 MAP2 CHMP3 INA ARHGDIA SNX5 SARNP PRSS23 SNX18 LSAMP NCS1 FKBP3 AGRN ARFIP2 SLC4A4 NCAN BSN CDV3 TMX2 EPN1 SNAP25 SHANK2 CIRBP NUCB1 PFDN1 STMN1 FH RAB4A DPYSL5 CDH2 SCAMP3 HEBP1 KIAA0513 ATP6AP2 CNTN2 NRXN2 ANXA6 RWDD4 TCEAL5 EIF4A2 ATP5F1B RAB35 IST1 GLOD4 SYNCRIP PARK7 GPRIN1 TOLLIP CACNG8 DDX39A CRMP1 VAMP1 CPE RPS28 RPL35 IMPA1 REEP2 TUBB ARHGAP21 STX16 PAK1 HSPG2 C11orf68 CFL1 DLD PPIA PSIP1 HNRNPA3 RPS4X SLC2A1 RALA EPB41L3 GPR37L1 S100B PLCB1 MAPRE2 HSP90AB1 TXNDC12 PGM1 SCP2 GRIA2 HOMER1 TARDBP NTNG1 FABP3 NOL3 SNCA YBX3 YWHAH GNB2 NUDC CASKIN1 HSPA9 RAB22A PACSIN1 MYL12B CKB ARPP21 ATP6V1H NDUFA13 RPS7 AP2B1 PALM GPM6A ETFB NOS1 CTBP1 TPI1 COX6C CLTB TPM4 PDHA1 DCLK1 PRKACA ADCY9 CALB1 ASTL GDA MDH2 SYT2 WASL SRCIN1 SDHAF2 ASAH1 PPM1A BAIAP2 CSNK2A1 CDH13 ERP29 ALDOC DNAJC6 EIF5A SGTA MAGEH1 HSPA6 CCT2 TUBB6 HNRNPA2B1 MYL6 RPS19 RHEB HNRNPK EFHD2 ANXA1 CDC42 TUBB2A GPHN ALS2 TRAPPC3 FARSA UTS2 VPS26B LIN7C NDUFV2 GNA14 AP1G1 UBXN1 ATP6V1F PRDX4 RPS9 BASP1 CD47 MBP CYCS RPS3A PLPPR4 PDCD10 UBE2N SYNJ1 TUBB4A HSPA4L PDHB ATP5IF1 PYGB RAB14 MIX23 SUGT1 SDC4 PGRMC1 ATXN2L UQCRB NEO1 UBA1 MAP1LC3A DCTN2 SNCB CKAP4 GOT1 NCDN ATP5PB RAD23B RPS21 PKM ATP6V1E1 PFN2 CORO1A NUP98 NFASC STRN CRK CAMK2B PSMA4 FABP5 TUBB2B GSTM2 LIN7A GIT1 LRRC38 GPM6B CALM3 STMN2 COXFA4 MAPRE1 KCTD12 TOMM70 TST CFL2 PSMC5 RAB11A RPS16 PTK2B ATP6V1A SEPTIN7 ATP5F1A SKP1 DIRAS2 FLOT2 DYNLL2 HNRNPU RAB1A LDHB ATP2B4 PCBP2 ACO2 SEZ6L KIF2A YWHAQ STUM PTPRZ1 FMN2 RPL12 NEFH PPP1R7 TPM1 GJA1 FSCN1 SH3GLB2 MAP1A CAMK2A ADAM22 ADD2 PPP3R1 APOE BCL2L1 CADM4 AK1 RAP1GDS1 VIM REXO2 PTPRG SPOCK1 STX6 EEF1D RAP2B RAB5B PPP2R5E PRKCA OPCML CUL3 CAPNS1 PPP1R9A DSTN LASP1 SPTBN1 SCRN1 MOG NEDD8 SCAMP1 NENF CEP295 NME1 PGBD2 CAPZA2 CRKL RPL38 TPM3 PRDX1 RAB27B RAB21 GOT2 NOBOX ATP6V1G1 JPT1 MCRIP1 CNTN4 TXN ENO2 PGK1 CACNA2D1 PAFAH1B3 TRIM2 ABCB1 NSF SSR3 NECAP1 MAP2K1 GDI1 UBXN4 CMPK1 HTRA2 PEA15 ADAM11 SYT1 DLG4 GABBR1 PFDN2 NECAB1 CTTN ATP5MK OGDH ADAM23 NPM1 EEF2 EIF4B MYH9 TIMM9 SYN2 CLTA SVEP1 CCT5 HPCA PDAP1 SH3GLB1 GARS1 SNTB1 CPLX1 UBQLN1 ELAVL1 LIMCH1 RAB3D AP1S1 MRAS LDHA SCN2A MAG MAP7D1 S100A13 SARS1 PCYOX1L CEP170 RAB6D MECP2 MTCL3 NAPG ATP6V1B2 GAPVD1 RPL23A PHACTR1 ACP1 CAPRIN1 ADD1 HYOU1 MYO5A NEFL RBFOX3 PHF24 PLS3 WASF1 KRT1 HK1 LAMTOR1 GNG10 PRDX6 HSPA4 EIF3A NRCAM RAB6B PLD3 SEPTIN3 LRP1 SHISA4 PSMC4 MAPK1 CCT8 CHMP4B SYN1 PRDX3 UBE2L3 SOD2 PCBP3 SEMA7A VGF PDIA3 DNM1 RPLP2 ATP5F1D VTA1 GRIN1 VDAC2 RELCH ATP6V1D ACYP2 H2BC21 NUDT21 CPQ NRXN3 ALCAM UCHL1 PAFAH1B1 AFP NRXN1 DNM1L FIS1 RHOA HPCAL4 SYNGR1 VDAC3 DPYSL3 SNX3 DNAJC8 PPID VCP RAB18 ACTB PSMA6 YWHAZ PABPC3 EEF1A1 GNAO1 CHMP6 TPPP MAP1B HNRNPD CARMIL2 ATG3 ELOB TAGLN3 ATP5PO ATP5F1E LAMTOR2 APP ATP5ME H1-5 RGS7 CADM3 POLR1B PITPNA CHP1 PDIA6 UBAP2L YWHAG NACA EEF1A2 BCAN PLEC EIF5 SH3BGRL2 ABI1 PDCD5 HBE1 NDUFA2 G3BP2 OPA1 VDAC1 RHOB CRTAC1 ATP1B2 NPTN PCDH7 SLC12A5 ANK2 CNPY2 RAB6A ATP4A RTN4 HSPD1 SLC25A5 EEF1G RPSA VAPB GNS NDUFS4 RAB31 PHTF1 ITIH3 WASF3 NAP1L1 PPP1R9B HNRNPH1 SLC2A3 ATP6V0A1 SEC14L3 TKT SEZ6L2 GANAB RWDD1 GPD1L ENO1 CSDE1 SCAMP5 OCIAD2 EVC2 STIP1 HOOK3 ERP44 ELOA2 DAG1 KHSRP COX6B1 ATP1B1 DYNC1I2 ONECUT3 PBDC1 CACYBP RAB3C RDX SNRPA HDGF UBASH3A DBN1 CALB2 KRT2 PCBP1 TPD52 DYNC1H1 HSPE1 ENPP6 ATP8A1 RAB5A RABEP2 GOLGA2 VAMP2 DYNLRB1 PCDH1 TMSB10 NDUFS3 RAP1B NPTXR GNAI1 ARPC2 TLN2 IGSF21 RABEP1 EPN2 DLG1 CPLX2 SLITRK1 LETM1 SIRT2 PHGDH STXBP1 SYNPO TUBA4A DPYSL2 RUFY3 HSP90B1 STK25 SH3GL2 CACNA2D3 COTL1 ATP1A2 EWSR1 TMPO CAMSAP3 SORBS1 YKT6 ATP6V0D1 ITGAV CHGB GAPDH NECTIN1 KCNA1 HNRNPA1 VPS35 FOLH1 EHD3 SV2A VAT1L SUB1 MSN ENO3 ANXA5 PSMA5 SNAP91 WBP2 DCTN1 HSP90AA1 NRGN LYRM7 PRAF2 DNAJB2 RAB3A EPB41L1 TCFL5 LGI1 SDHA PLP1 MIF ALB GRM3 PHB2

Column: cn2c00544_si_003.xlsx-control_probe-Ensembl_Gene_ID
Caption: cn2c00544_si_003.xlsx
Genes (879): EPHA5 WDR7 REXO2 ADD2 PLPPR4 CRTC1 GOT1 CNTNAP1 CNPY2 ANXA2 TUBA4A UCHL3 HSPA5 SNAP91 YWHAZ AAK1 YBX1 ATP6V1E1 HSPA4L CORO1A NOL3 TPD52 PDIA3 SMAP1 CALM3 TMX2 CEP170B PFN2 LSAMP ALDOA APP GNAI2 PDCD6 PRUNE2 WASF1 SLC1A2 PNP CUL5 RAB5B ASAP1 SYNGR1 TSC22D1 CREB1 CLTB NEFH NRGN CLTA PDIA6 VAMP2 EIF3G DLG1 ABCB1 SCAMP5 PEBP1 VCP ATG3 YWHAG RRBP1 ACYP2 NECTIN1 MAPRE1 INA RUFY3 EIPR1 CRK PAM COX6B1 EFHD2 BCAP31 CAB39L SLC25A5 PSMB1 HSPA12A SYT1 RAB11A RAD23B RAB3C VAT1L PTPRZ1 SNTB2 CNDP2 SOS1 STX6 GABARAPL2 ETFA EIF1B NDUFS8 EVL CADM4 NOVA1 GRIA3 TMSB4X STX1B EEF1A1 SEZ6L2 PGK1 CCT5 PPP3R1 ATP2B2 OSBPL8 SLC6A1 SYN1 VIM UBQLN2 NRCAM RWDD4 DIRAS2 ATP5F1B ATP2B4 UBE4B SPAST CARMIL2 CAMK2A ATP4A PHB1 VAMP1 RPSA PAFAH1B2 AK3 SHISA4 EPB41L1 NPTX1 MYO5A PGRMC1 PSMA2 NDUFA13 MBLAC2 TMPO SLITRK1 YKT6 GPRIN1 ITGA6 SUCLA2 STUM SLC6A11 ENO1 PURB CPNE8 HMGA1 RPLP1 HSPH1 CAPNS1 MDGA2 RAP1B BCAT1 RAB33B AP2A1 ATP5ME ANKRD34B COX5B TIMM9 GLOD4 CKB ATP6V0C GNS TFG DUSP3 GNB1 TARDBP CYGB PRAF2 ATP1A2 ALDOC RPL35 NEGR1 DCTN1 TUBB6 RPS3 SV2A KIF21A SLC4A10 DPY30 ATP6V1B2 BIN1 PLP1 PFDN2 SUB1 RAB8A ATP6V1G1 TMOD2 IQSEC2 EHD3 PSMC2 GNG7 CHMP4B TOMM70 WBP2 MPST LGI1 PSMC5 TIMM13 CADM2 CCT8 TAGLN3 STX8 RBFOX3 TIMM44 TOLLIP PITPNA GPC1 BLVRB RPL38 CLTC HSPA4 ICAM5 PPP5C VTA1 BAIAP2 NOLC1 ZFHX2 TPI1 SEC14L3 GNB2 DYNLL2 PDHA1 NUCB1 OMG CCT4 RAB2A GPR158 TMEM65 PSMA1 FXR1 NIPSNAP1 RPS28 CACNA2D1 H1-3 STX16 ARPC5 CALR RAB6B VMA21 SGTB NCAM2 EIF4B CALU RAB27B NCDN LIMCH1 CCT3 PPP2R5E ENO2 NPEPPS RDX RNF141 RAP2A ABI1 RGS7 NDEL1 UBXN4 DCTN2 SPTBN1 RAP1GDS1 FAM169A ERP29 EIF2B2 NFASC ARF3 RIDA GLS CYTH2 CDC42 MTPN KCNA2 ALCAM BRSK1 CNP RB1 PRPSAP1 RAP2B SYT2 S100A13 NECAB1 COX5A NCALD PKP4 EHD1 SCRN1 ENO3 TUBB4B RAN LAMTOR1 DLG4 CFL2 RAC3 SYNJ2BP CAPZA2 ARPP21 MTRES1 RTN4 SH3BGRL PKIG LMNA TPM3 EPB41L3 PRKCSH SLC12A5 SYT7 DTD1 DAZAP1 UBE2R2 ATP5PO PLS3 CACNA2D3 LRRC59 HSP90AB1 PDCD5 CNOT12 TGS1 ATP6V0D1 SSR4 TMED10 PPM1B APLP2 SCOC STRAP DNM1 CNTN1 ANXA1 MDH2 APOE CACNG8 NPM1 TXNL1 CPLX1 TRAPPC3 VAMP4 PCSK1N EIF4H NCEH1 TBCA RAB18 PAK1 UCHL1 TUBB2B PDCD7 NRAS PSMB2 NENF TMED7 SH3GL2 LDHB TMED9 SNX2 TNIK PHGDH MYL6 SKP1 MINK1 CPE CCT2 CYCS MRAS RALB SH3GLB1 KCNA3 EEF1G HSP90B1 COPS7A CAMK1 VGF ELOB ATP6V1H C1QBP RALA SYNPR ELAVL1 EIF4A1 ANXA6 MAP1B PCBP2 UQCRB HNRNPH3 CLASP2 ATP5F1D CAMKV DBN1 GPHN ATP6V1D SPTBN2 PTMS TPM4 TBC1D19 TMOD1 RAB17 NLGN3 PSMD11 PPA1 DLG2 MAPK1 STXBP5 PSMD2 RAB5C PDCD10 MANF MAP6 HSPA8 SFPQ FABP5 CKAP5 SET ZDHHC5 SEPTIN9 P4HB INPP5J PBDC1 OPCML SCN2A GNAI1 SLC8A2 DDOST GPM6A ANXA5 PPM1E RAB35 NME1 HPCA HEPACAM DNAJC5 PSMA6 AGRN TIMM8A SH3BGRL3 ACTB PALM RAB6A FABP3 KIF2A GDI1 MYH10 DBNL DPYSL2 CS PCLO PACSIN1 NEDD4L TMX4 PLXNA4 PRDX6 ARL3 PRKAR1A MTDH TIMM50 DSTN CACYBP PRKACB CYLC2 PRDX4 DAG1 SOD1 H2AC20 SLC6A17 HDGF DCLK1 SLC25A3 GNAO1 RPS10 PIR IGSF21 ABL2 DGKB GDA RPS4X OLFM1 ARL6IP5 MDH1 SSR3 SHANK2 NUCLEOLIN BASP1 TPM1 CHL1 STIP1 ATP2B3 CAMKK1 LOX MAP2K1 TXN DDX39A HSPD1 TMSB10 ARHGDIA CAPRIN1 PSIP1 NEFL NTNG1 BTF3 DPP10 CNTFR KRT1 PPP1R7 YWHAH SELENOF DNAJB2 NCAM1 ATL1 GABARAPL1 SORBS1 AGFG1 HSD17B4 NRXN3 PCBP1 GAPVD1 ATP5F1A KHDRBS3 CADM3 NUDC ADGRL2 NTM RHOB NAPG CASKIN1 HNRNPA1 L1CAM SEZ6L GOT2 CIRBP TUBA1A CA13 NPTXR GMFB PLCB1 HOXD13 TSSK1B LMNB1 UFM1 IDH3A CDH2 RAB7A PDHB SUGT1 MYH9 IPO9 MAG EPN1 SDK2 GREB1L SYN2 MAP7D1 STXBP1 GPD1 MBP UBE2L3 ANK2 ARHGAP28 RHOA SPTAN1 TKT STX1A PFDN1 TPD52L2 PGLS RBM3 ARPC3 ACTR1A ADAM23 HNRNPA2B1 WASF2 ARPC4 LIN7B FKBP2 RHEB INF2 NNT SNCB ATAD3B MECP2 KPNB1 KAZN RPS3A FOLH1 ATP1A1 MYL12B CAPZB GPM6B ASTN1 CPLX2 CACNA2D2 SLC25A11 UBAP2L PRDM5 DNM1L PPP2R1A TALDO1 LRP1 WASF3 FH RPL24 BCL2L1 PAK3 SDHA STMN2 TNR RPL22 CETN2 SEPTIN11 TUBB2A GNG2 ACTN1 KHSRP HNRNPK COL1A2 SNAP25 CKAP4 TRIM2 PDAP1 CMPK1 NDUFV1 SLC8A1 SGIP1 PPP1R12A ATP2A2 NUCKS1 TMEM33 USP14 NIPSNAP2 SH3GLB2 NCS1 EPN2 HSPA9 ARFIP2 LETM1 CHMP6 TOMM22 DYNC1I2 PARK7 HPCAL4 RPL23A PPP3CB CHP1 DPP6 PEF1 ITSN1 SLC1A4 ACAN PYGB KRT9 STMN1 PPP1R9B PTGFRN PAFAH1B3 KIAA1217 ATP6V1A RABGAP1 RAB3A CD47 TCP1 VDAC2 EIF5 NDUFS4 CADM1 RPS19 RAB14 RPLP2 SNCA SH3BGRL2 ERO1A PRDX1 DDI2 ATP6V0A1 TRIM28 MARCKSL1 GRB2 VSNL1 NDUFV2 ADD1 G3BP1 PCYOX1L SLC3A2 CRMP1 DLG3 CAMK2N2 HNRNPU RPS13 ARL1 NPTN EIF3A NDUFA8 ATP1B1 NSFL1C EIF3F ITIH3 SFXN3 PPID CADPS HIP1R EPHA4 MAP2 MAL2 ATP1B2 NACA FAM114A2 RABEP1 BSN WDR13 SCP2 CPQ TFRC VPS26B CFL1 TUBB4A PGAM1 SNX1 ATP6V1F HSPE1 EDF1 RAB3B PAFAH1B1 PRDX5 GPD1L REEP2 EIF4G1 ANP32A AK1 NUDT21 EEF2 MIX23 CTNNB1 SYNJ1 PHF24 RTN1 OTUB1 RPL31 CNTN3 DIP2B SEPTIN7 MYDGF PCDH1 RAB31 CNTN2 COPS4 PRKCA FUS GOLGA2 FSCN1 OXSR1 CYB5D2 AP2B1 PRXL2A MACF1 RAB5A HSP90AA1 NEFM RELCH UBA52 ARPC2 NECAP1 ATP2B1 HDGFL3 GAPDH SNU13 GNG10 GAA BRSK2 DNAJB1 NGLY1 NAPA PKM PTK2B HEBP1 PPP1R12C DLST SERPINB12 RBMX PGM1 RRAS2 AMPH PPFIA3 ADAM11 BCAN LYRM7 CYRIB DYNC1I1 VDAC1 NRXN1 SLC17A7 SNRPG HNRNPA3 CHGB PRKCB DDX3X RAB1A PPIB HBD CALD1 PURA FMNL3 SNRPD1 ELAVL3 EEF1A2 GANAB CALB1 SHANK1 NCAN SARS1 TOM1L2 MAP1A PPIA CLIC4 GGT7 NTNG2 NOVA2 HOMER1 JPT1 ENPP6 SCAMP1 ABLIM2 VAPA GRIA2 MAPRE2 LINGO1 USP5 HMGN2 KCTD12 PEA15 CLINT1 TXN2 RAB10 ACO2 SLC25A12 DDX17 ATP1A3 MARCKS UFC1 SORT1 FIS1 OLA1 PFKP GFAP TXNDC12 DLD RAB21 INPP1 TPPP PABPC3 PPP3CA ITGAV CEND1 FAM171A2 YWHAQ LSM8 HMGB2 PTK2 UBA1 ZC3H15 OPA1 CDH13 HNRNPAB ACAT1 PLEC MSN COXFA4 FABP7 GLRX5 VAMP3 S100B GGA3 LASP1 HAPLN1 FXYD1 CDC37 SYNPO PFDN4 IMPA1 ADAM22 PHACTR1 THUMPD1 PCP4 MYO18A ABI2 DPYSL3 H1-5 PHB2 RPS6 TMX1 EPS15L1 OXR1 EIF3J SLC7A5

Column: cn2c00544_si_003.xlsx-control_probe-Gene_Symbol
Caption: cn2c00544_si_003.xlsx
Genes (932): RAC3 MAPRE1 ATP2B3 ATP5ME SEMA7A MAP7D1 CASKIN1 ADAM23 SNCB ACTB BAIAP2 BTF3 CIRBP MDH1 LINGO1 STX6 MARCKS BCAP31 PRKACB ASTN1 NUCLEOLIN RPS18 SH3BGRL2 PCSK1N PRKACA HSPA12A ATP2B2 MDH2 RPS4X ANKRD34B CCT2 PLXNA4 TPM1 TSC22D1 GNG10 PRKAR2B EIF1B STXBP1 NAP1L4 CCT3 LRRC59 CAMKV AP2A1 MANF STX1A BLVRB CPNE8 HOXD13 RAB5C ITGA6 STX8 RAB27B BASP1 ATP6V1B2 TUBB6 EIF3G CARMIL2 PFDN1 TALDO1 NRGN EDF1 FKBP2 UFC1 SFPQ RPL22 CEP170B PBDC1 ANP32A KCNA3 TOMM22 NME1 CLINT1 LRP1 SYN2 GPRIN1 ANXA5 YBX1 LRRC7 EEF2 SPTBN2 CHP1 ERO1A PPP1R9B ALB AP2B1 PEF1 SEZ6L2 RPS10 TPM4 YWHAE TIMM50 SNCA STX1B TSSK1B LIMCH1 THUMPD1 SET RRAS2 CCT5 RPS13 SHANK3 TPD52L2 SUGT1 CRTC1 PRUNE2 NUDT21 SH3BGRL RAB14 IDH3A PPIA ADAM22 ITGAV ARHGAP28 PDAP1 TPI1 NNT FABP7 MAPRE2 RAB21 CYGB NSFL1C UBE4B SEPTIN9 HNRNPH3 RAN PDCD6 CPLX1 NOVA1 CREB1 NFASC OXSR1 WASF2 RABGAP1 ELAVL3 CALD1 HMGN2 PACSIN1 ARL1 SLC25A12 CNPY2 RAB31 OXR1 GLOD4 SLC3A2 MYO5A EIF5 EHD3 H2AC20 TIMM44 YWHAG PHGDH OLA1 ZC3H15 RTN4 HNRNPA1 DBN1 PLPPR4 S100A13 DLG2 VAMP3 PFKP RPL7A PDHA1 CEND1 DPY30 EEF1A2 ENO2 ZFHX2 HNRNPK ARPC2 DIP2B NUDC FAM114A2 SLC8A2 IPO9 PSMD11 NCAN CHMP4B SPTAN1 DNAJC8 PPM1E CLTA ARPC3 ATP5F1A PPFIA3 OPA1 GOLGA2 DIRAS2 YWHAQ VAMP4 RRBP1 LY6H RPL24 ITIH3 NRXN1 NLGN2 PSMC4 EPN1 NOL3 SOD2 TMEM33 TARDBP JPT1 RPS25 ATP5F1B NPTXR RABEP1 TPPP GPD1L DPYSL2 DLG3 TMPO UBE2R2 HDGFL3 PTPRZ1 MYL12B SEPTIN7 OTUB1 C3 EPHA5 GABARAPL2 PPP2R1A UBQLN2 NPTX1 HSPH1 PRDM5 RAP1B MTPN GRB2 PSMB2 NSF TMED7 HSPD1 BIN1 SGIP1 TIMM9 ZDHHC5 CALR KCTD12 RAB7A CTTN SOD1 G3BP1 OLFM1 GAPDH PEA15 ALDOC UCHL1 RAP1GDS1 UQCRB PGAM1 SFXN3 ACAN SLITRK1 CAMK1 HSP90AB1 RTN1 ATP6V1G1 HMGB2 CKB SGTB EIPR1 NAPA PKIG RAB3C SRCIN1 KHSRP EPS15L1 PDCD5 FABP3 PAK3 YWHAZ SNU13 INPP5J SLC17A7 AAK1 WDR13 MBLAC2 BCAT1 RAP2B LSM8 TMED10 DDX17 PHB2 H1-5 MCRIP1 ABI1 PPM1B GABARAPL1 CAMK2A EVL CANX REEP2 HSP90B1 RPS6 NECAP1 HOMER1 PYGB NDEL1 PTK2 CALM3 DDX39A UFM1 ALDOA PDIA6 RAB35 CNTFR PAFAH1B1 RPSA P4HB CNTN1 SNX2 REXO2 VDAC1 DDI2 SLC1A2 BCL2L1 PFDN6 PPP2R5E KAZN GNG2 DLD PSMD2 CTNNB1 ANXA1 HSD17B4 HAPLN1 MYDGF ANXA6 RAB3B C1QBP YKT6 PALM SUB1 RAB6A MAP1A RPS3A PRDX5 VTA1 TXNL1 PGK1 NUCB1 CDH2 TUBB4A CYLC2 CCT4 MAP2K1 CDC37 CAMK2N2 NEDD8 BSN VAT1L PFDN2 GOT1 SYT2 ACTN1 MAP2 VAMP2 GAA GOT2 PPP3CB PRKCA PSMC5 TMSB10 EIF2B2 FXR1 CMPK1 ATP6V1A TNIK EIF4H HSPA4 RAB3A RB1 DDX3X UBA1 PPID DAZAP1 PHF24 AMPH HSP90AA1 ARPP21 PPP1R12A RHOA CAPZA2 RPL23A DYNC1I2 PPP5C SCAMP3 TKT SIRT2 NCAM1 ARF3 RAB2A SNTB2 FMNL3 MYH10 PCYOX1L EPN2 CEP170 MPST UBE2L3 DNAJB1 RAB11A VGF CRMP1 TRIM28 SYNGAP1 DYNLL2 AK3 GMFB CACNA2D2 MYO18A SSR4 ATP6V0C SLC25A3 CAPRIN1 DSTN ATG3 HIP1R CNP TMOD1 PDIA3 SCP2 NCAM2 NTNG2 HNRNPAB CCT8 ABLIM2 UBAP2L CAPNS1 CYB5D2 ATP1A3 COX5B PSIP1 COPS4 BRSK1 SEZ6L PCP4 RPS28 RUFY3 ENO3 HPCA NDUFS3 AGRN HSPA8 MOG SYNJ1 NDUFS4 PRKAR1A ELAVL1 FOLH1 RPL31 NRCAM MUC19 TRIM2 GNB2 MECP2 MARCKSL1 RPL35 NCDN ACAT1 NCS1 DDOST SLC25A11 RAB6B IQSEC2 CADM1 FSCN1 NEFM NDUFS8 STMN1 PTK2B GREB1L CLASP2 SKP1 LASP1 TCP1 PRXL2A PPP3R1 PRPSAP1 TUBA1A SPAST CNDP2 COX5A MDGA2 SNRPD1 EFHD2 SERPINB12 TMX4 MAL2 PPIB ANK2 CPQ INF2 CALU PAFAH1B2 NEFH NPTN NRAS ARPC4 STMN2 NTNG1 PPP1R7 SORT1 PTGFRN ADGRL1 GRIA2 EEF1A1 EIF4A1 SYNPR ATP5PO ARL3 WASF1 LOX DGKB AGFG1 OSBPL8 ENPP6 CNTNAP2 HNRNPA2B1 TPM3 TPD52 CALB2 VSNL1 ICAM5 ATP6V1E1 ITSN1 HEBP1 CLTC SDK2 ETFA SYT1 RPS3 MYH9 TOLLIP ARHGDIA CS PKP4 GNS SPTBN1 BRSK2 COXFA4 ATAD3B MSN OMG ARFIP2 PCBP1 VAPA PFN1 EIF4B COL1A2 DNM1L NDUFV2 TJP1 SLC6A1 PRDX6 TGS1 TUBB4B TOM1L2 RAB1A L1CAM ASAP1 HEPACAM TMOD2 PAM EIF3F CAPZB PSMA2 PSMC2 VAMP1 PURA RGS7 UBXN4 PCLO NEFL CDH13 ALCAM UBE2NL HYOU1 EPHA4 PRKCB ATP5IF1 NEDD4L LSM2 SEPTIN11 ATP6V0D1 TIMM8A RIDA SORBS1 EPB41L1 APP MAPT CUL5 GDA TMSB4X TAGLN3 APOE MYL6 NPEPPS DCTN1 EIF3J EEF1G NIPSNAP2 SSR3 RPLP1 DYNC1I1 SDHA ATP2A2 GPM6B CACNG8 ATP6V0A1 S100B CADM2 GNAO1 BCAN SLC8A1 KIF21A KRT1 SHISA4 NIPSNAP1 RAB5A PLS3 DLG4 PGLS TBC1D19 PHB1 RAB10 PITPNA COX6B1 PABPC3 SYT7 SLC4A10 HNRNPA3 SNAP91 TXN PLEC GNG7 RAB8A CACNA2D3 LGI1 SHANK1 NDUFA13 ATP1A1 AK1 CD47 CKAP5 NLGN3 LAMTOR1 CHGB PNP PEBP1 WASF3 EIF3A RPS19 CDC42 CYRIB RWDD4 NCALD SLC6A11 PDHB SV2A GNAI1 KPNB1 EHD1 KIAA1217 PAFAH1B3 PRAF2 LIN7B SUCLA2 NTM NOLC1 IGSF21 ATP6V1D PFDN4 HMGA1 ADGRL2 MRAS CFL1 SLC12A5 RAB33B GRIA3 DAG1 USP14 RAB17 H1-3 NDUFA8 TIMM13 PSMA6 PGM1 NAPG TBCA VIM SMAP1 PRDX1 ATP1A2 EIF4G1 TMEM65 TXNDC12 NUCKS1 PPP1R12C NACA LMNB1 NECAB1 CFL2 FUS CNTN2 KHDRBS3 NDUFV1 GPC1 DNAJB2 RHEB NCEH1 PGRMC1 SYNJ2BP SYNPO HSPA4L CKAP4 CPLX2 ADAM11 PRDX4 TMX1 STX16 INPP1 NOVA2 VPS26B DNM1 TRAPPC3 ERP29 CAMKK1 TUBB2A PLP1 SNAP25 CHL1 USP5 GDI1 GPD1 CYCS STIP1 RAP2A MAPK1 SCN2A STXBP5 TNR NENF UBA52 NPM1 PSMB1 DNAJC5 SLC6A17 FAM169A SNX1 SYNGR1 SLC25A5 CETN2 ATP6V1G2 PCDH1 RELCH FABP5 ATP1B1 CPE APLP2 KCNA2 VDAC2 GAPVD1 FIS1 HDGF STUM RALA RPLP2 TXN2 CORO1A MAG MAP6 PDCD10 ATP2B1 ACTR1A DLG1 SNRPG SH3BGRL3 NRXN3 ELOB LDHA ATP5F1D RBMX SLC7A5 WBP2 PSMA1 INA MBP ATP6V1H LMNA TMX2 CADPS ATP6V1F RNF141 ATP1B2 ALYREF PHACTR1 MAP1B GLRX5 SH3GLB1 PPA1 RBFOX3 TMED9 MTDH PRKCSH MINK1 ACYP2 GPM6A RBM3 SCRN1 SCOC FAM171A2 RAD23B TUBA4A SLC1A4 ADD1 CADM4 EIF5A MIF HSPA5 HSPE1 DCLK1 RDX SHANK2 UCHL3 RAB18 LSAMP CRK GFAP ACO2 PURB ARPC5 FXYD1 ABI2 DPP10 ATP2B4 COPS7A GGA3 ADD2 CNTN3 SARS1 DTD1 GATAD2B DUSP3 KIF2A PKM MTRES1 NEGR1 RAB5B CACNA2D1 SYN1 SOS1 GNB1 NECTIN1 LETM1 HPCAL4 CHMP6 YWHAH EPB41L3 DPP6 TFG PDCD7 VMA21 CLIC4 GPR158 CAB39L CA13 DBNL GGT7 ATL1 SEC14L3 GABBR1 TUBB2B HNRNPR PCBP2 DCTN2 EEF1B2 SCAMP5 GLUD1 CNOT12 WDR7 CYTH2 GPHN STRAP IMPA1 ARL6IP5 TFRC LDHB CACYBP LYRM7 DPYSL3 GANAB HBD PAK1 DLST OPCML CALB1 HSPA9 CADM3 PTMS CNTNAP1 MIX23 ABL2 PFN2 RALB HNRNPU PARK7 TOMM70 SH3GL2 GNAI2 RPL38 KRT9 ANXA2 VCP FH PLCB1 ABCB1 GLS MACF1 RHOB SCAMP1 PPP3CA SH3GLB2 ENO1 FLOT1 CLTB NGLY1 ATP4A PTPRD SELENOF PIR
